Paper: PMC9552184
Gene lists read by software from the paper's tables and supplementary files (Rummagene). Names were converted to human gene symbols, whatever the organism studied; row order is not kept.

Column: DataSheet_1.docx-0-Gene
Caption: acute phase serum reactants of both patients can be found in Supplementary Materials as **Table S1**  Click here for additional data file
Genes (17): ADORA2B, ALG2, BRCA2, BTN3A1, CFHR5, DOCK10, DOCK4, DUSP6, ERCC6L2, IFNL3, ITGAD, NFAT5, PALS1, PRKCSH, SLC29A3, STK10, WWP1

Column: DataSheet_1.docx-1-Gene
Caption: acute phase serum reactants of both patients can be found in Supplementary Materials as **Table S1**  Click here for additional data file
Genes (15): ADAM8, CD109, CHD3, DOCK5, GIPC1, GRIN2A, IL11, IL31RA, NFAT5, NLRC5, POFUT1, REN, TADA1, TFRC, VWF
